Paper: PMC5832588
Source: Rummagene, which extracts columns of genes from supplementary tables. Genes are given as human symbols even where the study used another organism, and not in the table's order.

Column: v1.xml-Table_1-Gene
Genes (24): TERF2, FN3KRP, JUNB, PPP2R2A, MX1, RPS11, PPP2CB, ZNF324, SERPINE1, CTDP1, TERF1, UPF3A, ZBTB45, ZNF34, BIN1, CHFR, TRDMT1, IGFBP2, TINF2, MFNG, BARD1, FYTTD1, TTC21B, CCND3

Column: v1.xml-Table_2-Gene
Genes (20): ID2, HDHD5, FAM120B, MFNG, ZNF34, CYP2E1, RGS19, AKAP17A, ZNF324, PSPH, NPAS2, CHFR, ZNF10, SERPINE1, MEN1, RPH3AL, CCR7, ZCCHC3, SH3YL1, DLL1

Column: v1.xml-Table_3-Gene
Genes (13): CDA, CDKN2A, TXNL4A, TUBB3, HBZ, PSMD11, CCNE1, DNMT3A, UBE2J2, BLM, ING1, MYC, CYP2E1
